Paper: PMC6800980
Source: Rummagene, which extracts columns of genes from supplementary tables. Genes are given as human symbols even where the study used another organism, and not in the table's order.

Column: peerj-07-7847-s018.xlsx-Brain_vs_Liver_DMR_list-genename
Caption: we got 1,018 DMRs (421 hyper and 597 hypo) in brain vs pancreas (see **Supplement File**)  DMR profile, LHP & HMP gene id  Click here for additional data file
Genes (863): AASDHPPT, ABAT, ABCC4, ABCG1, ABHD2, ABL1, ABTB2, ACOT8, ACSL3, ACSS1, ACTN2, ADAM12, ADAMTS18, ADAR, ADARB2, ADCY2, ADGRL2, AGAP1, AGBL1, AGO2, AHI1, AIG1, AK8, AKAP13, AKAP6, AKT3, ALB, ALCAM, ALDH3A2, ALK, AMIGO2, AMZ2, ANKRD44, ANKS1B, ANO1, ANO5, ANO6, ANTXR2, APMAP, APP, ARB2A, ARFGAP2, ARHGAP15, ARHGAP26, ARHGDIB, ARHGEF10, ARHGEF7, ARID1B, ARID5B, ARK2C, ARL15, ARMC2, ARNT2, ARSB, ARSG, ASAP1, ASB4, ATF7, ATP11A, ATP13A4, ATP7B, ATP8B1, ATP9B, ATXN1, ATXN10, ATXN7L1, AUH, AUTS2, B4GALT5, BACE2, BACH2, BAG3, BAHCC1, BANK1, BBX, BCAR3, BCAT1, BCKDHB, BCL11A, BCL11B, BCL2, BICRAL, BMP7, BMPR1B, BOC, BTBD9, BTRC, CA10, CA8, CACNA1A, CADM1, CADPS2, CAMK1D, CAMKMT, CANX, CAP2, CAPN8, CAPZB, CARD10, CARMIL1, CBLB, CCBE1, CCDC12, CCDC149, CCDC170, CCDC6, CCDC60, CCDC61, CCDC93, CCND3, CCT5, CD48, CD9, CDC42BPA, CDC42BPB, CDCA7L, CDH11, CDH2, CDH4, CDK6, CDON, CELF2, CELSR1, CEMIP2, CENPF, CENPP, CENPV, CEP112, CEP170, CEP41, CERS6, CFAP61, CFAP74, CFAP77, CFDP1, CFLAR, CHD5, CHD6, CHD7, CHKA, CHN1, CHRNA1, CHST11, CHST15, CHST8, CIITA, CLCN7, CLNK, CLRN1, CLSTN2, CLYBL, CMBL, CMIP, CNN3, CNTN3, COBL, COL14A1, COL17A1, COL1A2, COL22A1, COL26A1, COL4A4, COLEC12, CPA5, CPB2, CPPED1, CPVL, CRACD, CRADD, CREB3L2, CRLF2, CSGALNACT1, CSMD1, CSTF3, CTBP2, CTNNA1, CUX1, CUX2, CYTH1, CYTIP, DAAM1, DAB1, DACH1, DAGLB, DAP, DCBLD2, DCDC2, DCLK1, DCLK2, DDR2, DDX31, DENND1A, DENND2B, DHCR24, DHRSX, DICER1, DIDO1, DLG2, DNAH11, DNAJC18, DNER, DNMBP, DOCK2, DOK5, DPP6, DPYS, DPYSL2, DRC11, DST, DUSP14, DYM, DYNC1I1, EBF1, EBF2, ECM2, EFCAB6, EFNA5, EFNB2, EFR3B, EGFLAM, EHBP1, EIF2AK4, ELAPOR2, ELAVL4, ELK4, ELMOD1, ELP4, EML1, EML6, ENC1, ENGASE, ENOPH1, ENOX1, ENPP2, ENTREP1, EPB41L1, EPB41L4A, EPB41L4B, EPDR1, EPHA4, EPN2, EPS15L1, EPS8, ERC2, ERG, ERI3, ESRRG, EXD3, EXOSC10, EXT1, EYA4, FAM204A, FAM20B, FARP1, FARS2, FAT3, FBXL13, FBXL7, FBXO21, FCRL3, FEZ2, FGA, FGD4, FGFR1, FGFR2, FGG, FGGY, FHAD1, FHIP1A, FHOD3, FMNL2, FN1, FNBP1, FNDC3B, FOCAD, FOXK1, FOXN3, FOXP1, FOXP2, FOXP4, FREM1, FREM2, FSTL4, FTO, FYN, GABBR2, GAD2, GADL1, GALNT13, GALNT2, GALNT6, GAP43, GAREM1, GARIN1A, GARNL3, GATA6, GCN1, GFI1B, GIMAP1, GIMAP6, GLI3, GLIPR1, GLT1D1, GMPR, GNA15, GNAO1, GNG12, GNG2, GPATCH2, GPC5, GPD2, GPR31, GPR39, GRAMD4, GRB10, GRIA4, GRID1, GRIN2B, GRK3, GRK5, GTF2I, GUCY1A1, H6PD, HACD1, HACD4, HADH, HAGH, HDAC4, HDAC9, HDLBP, HEG1, HELZ, HERC1, HHAT, HIVEP3, HLCS, HOPX, HOXA1, HOXA2, HOXA3, HOXA4, HOXA5, HOXB3, HPCAL1, HS2ST1, HS3ST4, HSD17B12, HSD17B2, HTR4, HTT, HUNK, ICAM2, IGF2R, IKZF1, ILDR2, ILKAP, IMMP2L, INO80D, INPP4B, INPP5A, INSR, INSYN2A, INSYN2B, IQGAP2, IRAG2, IRAK2, IRF2, ITGA4, ITGA8, ITGB6, ITIH2, ITPR1, ITPR2, JAKMIP3, JARID2, KANK1, KAT6B, KATNIP, KBTBD12, KCNB1, KCNB2, KCND3, KCNE2, KCNIP4, KCNJ15, KCNJ6, KCNN3, KCTD1, KCTD3, KIAA0232, KIAA0825, KIF1B, KIF26B, KIF3C, KIF5C, KIZ, KLF3, KLF7, KLHL29, KLHL6, KMO, KSR1, LAMA1, LARS2, LCMT1, LCP2, LDB2, LDLRAD3, LEF1, LEPROT, LGR4, LHFPL6, LIFR, LIPF, LMF1, LMO3, LPAR1, LPCAT1, LPCAT3, LPGAT1, LPIN1, LPP, LRCH1, LRIG1, LRP1B, LRRC17, LRRC27, LRRK1, LRRN3, LRRTM2, LSM6, LURAP1L, LVRN, LYAR, MACROD2, MAGI1, MAGI3, MAK, MAML3, MAN1C1, MAP1B, MAP2, MAP2K1, MAP3K20, MAP4K3, MAP7, MAPK8IP3, MAST3, MAST4, MAT1A, MATN2, MBNL1, MBP, MCC, MCPH1, MED12L, MED27, MEF2C, MEGF10, MEIS1, MEIS2, METTL24, METTL2A, MFSD11, MGAT3, MGAT5, MICAL3, MITF, MKNK1, MLLT1, MN1, MPC1, MPDZ, MPZL1, MRPS9, MRTFA, MSI2, MSRA, MTHFD2L, MTR, MTURN, MTUS1, MTUS2, MVB12B, MXRA5, MYB, MYCT1, MYO16, MYO18A, MYO1D, MYT1L, NALCN, NAPEPLD, NAV3, NBEA, NCALD, NCAM1, NCOA7, NDUFAF7, NEDD4L, NEDD9, NEIL3, NEK11, NEK6, NETO1, NF1, NFIA, NFIB, NHSL1, NIN, NKAIN3, NMNAT3, NOL10, NOL4, NOX3, NPAS3, NPFF, NPFFR1, NPHP4, NPSR1, NR2E1, NRCAM, NREP, NRN1, NRXN3, NSMCE1, NSMCE2, NTRK2, NUBP1, NUP50, NUP93, OAT, OCLN, OSBPL10, OSBPL3, OXNAD1, PALLD, PANK1, PAQR7, PARD3B, PARN, PATJ, PBX3, PCDH9, PCED1B, PCNX2, PCSK2, PCSK5, PCSK6, PDE4B, PDE6H, PDE7B, PDSS1, PDSS2, PDZRN3, PDZRN4, PER2, PFDN4, PFN2, PHACTR1, PHACTR3, PHC2, PHF20L1, PHLPP1, PIK3AP1, PIK3CG, PIP4K2A, PITPNC1, PKNOX2, PLA2G12B, PLA2G7, PLCH1, PLD5, PLEK, PLEKHG1, PLEKHG7, PLPP3, PLXNA2, PNOC, POLR3B, PPARA, PPARGC1A, PPFIA1, PPP1R9A, PPP2R1B, PPP2R5E, PRDM16, PRDM2, PREP, PREX2, PRKCA, PRKCB, PRKN, PRKX, PROX1, PRPF18, PRTG, PSD3, PSTPIP1, PTAFR, PTCH1, PTGFRN, PTN, PTPDC1, PTPN14, PTPRE, PTPRG, PTPRM, PTPRR, PXT1, RAB11FIP2, RAB27B, RAB2A, RAB44, RAB8B, RABL3, RAC1, RALGAPA2, RALGPS2, RAP2A, RAPGEF5, RARB, RASSF6, RBKS, RBM20, RCAN2, RCC1L, RCSD1, RELN, RFFL, RFTN1, RGL1, RGS12, RHOH, RILPL2, RNF130, RNF157, RNF175, RNF213, RNF216, RNGTT, ROBO1, ROBO2, ROR1, RORB, RPH3A, RPH3AL, RPS6KA2, RPTOR, RREB1, RSPH1, RSU1, RTEL1, RUNX1, RUNX2, RUNX3, RYR3, SACM1L, SAFB2, SALL3, SAMD4A, SATB2, SCFD2, SCML4, SCUBE2, SDC2, SDCCAG8, SDK1, SDK2, SECISBP2, SEL1L3, SELENOF, SELP, SEMA5A, SEMA6A, SERPINB2, SERPINB5, SERTAD2, SERTAD4, SETBP1, SETD3, SFSWAP, SGCD, SGIP1, SH3BP4, SH3RF3, SHANK2, SHROOM3, SHTN1, SIGLEC5, SIK2, SIPA1L1, SIRAL2, SIRT2, SLC10A7, SLC16A12, SLC1A3, SLC22A16, SLC22A23, SLC24A2, SLC25A21, SLC2A13, SLC39A10, SLC43A3, SLC7A1, SLC7A11, SLC8A1, SLCO5A1, SLIT2, SLIT3, SMARCA2, SMG6, SMURF2, SNCAIP, SND1, SNTG1, SNX29, SNX30, SORCS2, SORL1, SOX6, SP100, SPAG9, SPATA13, SPG7, SPTAN1, SPTBN1, SRGAP1, SRGAP3, SSBP3, ST18, ST3GAL4, ST6GAL2, ST6GALNAC3, STAU2, STK10, STK39, STOML1, STON2, STOX2, STRN4, STS, STX7, STX8, SWAP70, SYNDIG1L, SYNE2, SYNE3, SYT17, TAGAP, TAOK3, TBC1D1, TBC1D22A, TBC1D22B, TBC1D2B, TBC1D30, TBXAS1, TCF4, TCF7L2, TEAD1, TEKT3, TENM2, TENM3, TENM4, TESPA1, TGFA, TGFBR3, THSD4, TIAM2, TIE1, TLCD3A, TLE1, TLR2, TM4SF4, TMEM131L, TMEM132B, TMEM132D, TMEM156, TMEM163, TMEM178B, TMEM9, TMEM97, TNFAIP8, TNFRSF11A, TNFSF10, TNFSF8, TNIK, TNRC6C, TNS3, TOM1L2, TOX, TOX3, TPH2, TRAK1, TRAP1, TRAPPC9, TRIO, TRPM3, TRPM6, TRPS1, TSHZ2, TSNARE1, TSPAN18, TSPAN5, TSPAN8, TSPAN9, TTC23, TTC7B, TTLL11, TTN, TUT7, TXNRD3, UBE2F, UBE2G1, UBE3B, UGGT2, ULK4, UMAD1, USH2A, VCAN, VGLL4, VPS13D, VPS37B, WDR25, WDR37, WDR49, WDR5, WDR7, WIPF1, WNT2, WNT7A, WT1, WWC1, WWC2, WWTR1, XKR4, XRRA1, XYLT1, YPEL1, ZBTB16, ZBTB18, ZC3H12C, ZC3H3, ZC3H4, ZDHHC14, ZEB2, ZFHX3, ZFHX4, ZFPM2, ZHX2, ZMYND8, ZNF407, ZNF423, ZNF462, ZNF516, ZNF521, ZNF532, ZNF536, ZNF608, ZNF704, ZNF831, ZYX, ZZEF1

Column: peerj-07-7847-s018.xlsx-Brain_vs_Pancrease_DMR_list-genename
Caption: we got 1,018 DMRs (421 hyper and 597 hypo) in brain vs pancreas (see **Supplement File**)  DMR profile, LHP & HMP gene id  Click here for additional data file
Genes (407): ABAT, ABCC4, ABLIM1, ACACA, ACACB, ACSL1, ACVR1B, ADAM12, ADAMTS18, ADAMTS9, ADARB2, ADPGK, AGAP1, AGBL1, AGR2, AK8, AKT3, ANKRD10, ANKRD44, ANXA13, ANXA4, APBB2, APP, ARFGEF2, ARFGEF3, ARHGEF10, ARHGEF38, ARID1B, ARMC2, ARPP21, ASB5, ATF6, ATP2B1, ATXN1, ATXN10, AUH, BCAT1, BCKDHB, BCL11B, BICD2, BTRC, CAB39L, CACHD1, CADM1, CADPS2, CAMKMT, CAMLG, CANX, CAP2, CARMIL1, CAVIN2, CBLB, CCBE1, CCDC6, CCKAR, CCZ1, CDH2, CDH23, CELF2, CEMIP, CEMIP2, CENPF, CEP112, CEP170, CEP72, CFAP61, CHN1, CHST15, CLRN3, CLSTN2, CMKLR2, COL14A1, COL4A1, COL4A4, CPB2, CPVL, CRADD, CRIM1, CRYL1, CSTF3, CTSO, CUBN, CUX1, CYRIA, CYSTM1, DACT2, DCDC2, DCLK1, DDX31, DENND1A, DISP1, DLGAP2, DNAH11, DNAJC16, DNMBP, DOCK7, DOK5, DPP6, DRC11, DYM, DYNC2H1, E2F8, EBF2, EFNA5, EFNB2, EFR3B, EGLN3, ELP4, EML1, ENC1, ENPP2, EPB41L4A, EPHA3, ERC2, ERN1, ERP27, ESRRG, FARS2, FARSB, FAT3, FAT4, FDFT1, FERMT1, FGFR2, FHIP2A, FHL2, FNDC3B, FOCAD, FOXP1, FREM2, FRY, FTO, FYN, GALNT13, GARNL3, GATA6, GLI3, GNAO1, GP2, GPM6A, GPRIN3, GRB10, GRIA4, GSPT1, GTF2I, HAT1, HDAC1, HDAC4, HDAC9, HECTD4, HELZ, HERC5, HHIP, HLCS, HMGN3, HTR4, HTT, ICE1, IL1R1, IMPG1, INPP5A, IRAG2, ITIH2, ITPR2, JAG1, JAKMIP3, JAZF1, KANK1, KBTBD12, KCNE2, KCNJ15, KCNN3, KCTD3, KIAA0232, KIAA1217, KIF13B, KIF1B, KIF26B, KIF5C, KLF12, KLF3, KMO, LAMC2, LARS2, LCT, LDB2, LDLRAD3, LGR4, LIMA1, LINGO2, LITAF, LMNB1, LMTK2, LMX1A, LRRC28, LRRC31, LRRC8D, LURAP1L, MAGI1, MAGI3, MAL2, MAML3, MAP3K20, MAPKAP1, MEF2C, MEGF10, MEIS1, MEIS2, MGMT, MICAL2, MITF, MLH3, MMD2, MPDZ, MRPS25, MSI2, MSRA, MTUS1, MVB12B, MXRA5, MYO10, MYO1B, MYO1D, NALCN, NCALD, NCAM1, NCOR1, NDUFAF7, NEDD4L, NEIL3, NETO1, NFIB, NHLRC1, NHSL1, NMNAT3, NOL4, NOX3, NPAS3, NR2E1, NRCAM, NRN1, NT5E, NTRK2, NUP93, OSBPL10, OSBPL3, OXNAD1, PACS2, PANK1, PAPSS1, PBX3, PCDH9, PCNX2, PCSK5, PCSK6, PDE6H, PDGFC, PDSS1, PHLPP1, PLD1, PLEKHG1, PLEKHG3, PLEKHG7, POC1A, POLR3B, PPARA, PPARGC1A, PPFIBP1, PPL, PPP1R3B, PPP1R9A, PRDM16, PREP, PREX2, PRKCA, PRPF18, PRTFDC1, PRTG, PTCH1, PTGER4, PTGFRN, PTPN21, PTPRG, PUM3, RAB12, RAB17, RALGAPA2, RALGPS2, RANBP3L, RAPGEF5, RASGRF2, RASSF6, RBKS, RBM17, RBM20, RBM47, RBPMS, RFFL, RNF144A, RNF32, RNF43, RNGTT, ROR2, RPS6KA2, RPTOR, RSU1, RUNX1, SAMD12, SCML4, SDCCAG8, SDK1, SEC14L1, SEMA5A, SEMA6A, SETD3, SFSWAP, SGIP1, SGMS1, SH3RF3, SHISA9, SHROOM3, SHTN1, SIPA1L2, SLC22A23, SLC24A2, SLC25A12, SLC25A21, SLC37A1, SLC38A4, SLC71A1, SLIT2, SLIT3, SMAD3, SMARCA2, SNTG1, SNX30, SORT1, SPATA13, SPOCK1, ST18, STAU2, STON2, STS, STX7, STX8, SYNE2, SYNJ2, SYTL3, TBC1D1, TBC1D22A, TBC1D2B, TBL1XR1, TBXAS1, TCERG1L, TCF4, TCF7L2, TENM2, TENM3, TENT5C, TGFBR3, THADA, THRB, THSD4, TJP2, TLCD5, TLE1, TMEM131L, TMEM132B, TMEM132D, TMEM156, TMX4, TNFRSF19, TNIK, TNRC6C, TOX3, TRAPPC9, TRERF1, TRPM6, TSHZ2, TSHZ3, TTLL5, TXNIP, UBE3C, UNC79, USH2A, USP36, VAMP4, VAV3, VIT, VPS41, WWC1, WWTR1, XYLT1, YAP1, YY1, ZBTB38, ZC3H3, ZFHX3, ZFHX4, ZMYND8, ZNF143, ZNF407, ZNF462, ZNF521, ZNF536, ZNF608, ZNF831

Column: peerj-07-7847-s018.xlsx-Liver_vs_Pancrease_DMR_list-genename
Caption: we got 1,018 DMRs (421 hyper and 597 hypo) in brain vs pancreas (see **Supplement File**)  DMR profile, LHP & HMP gene id  Click here for additional data file
Genes (227): AAK1, ABCC1, ABCC4, ACVR1B, AIDA, AMD1, ANGPT2, ANKRD10, ANXA13, APBB2, ARFGEF2, ARHGEF28, ARHGEF38, ARID5B, ASB5, ATF6, ATG7, ATP11A, ATP1B1, ATP6V0A2, ATXN10, AUH, BANP, BLOC1S5, BMP7, BRWD1, CA10, CAVIN2, CCBE1, CCDC146, CCDC6, CCKAR, CCM2, CCT5, CCZ1, CDK6, CDKL1, CEMIP, CENPP, CEP112, CEP55, CHRM3, CMKLR2, COL4A1, COL4A4, CREBBP, CRYL1, CSTF3, CTBP2, CUX2, DACT2, DENND3, DISC1, DISP1, DLGAP2, DNAJC18, DNMBP, DOCK7, DRC1, DYNC2H1, ECM2, EFCAB5, EFNA5, ELK4, ERC2, ERG, ERN1, ESRRG, EXOC8, F10, FBXW11, FERMT1, FGL2, FHIP2B, FOXP1, FRY, FUT4, GABBR2, GAS6, GATA6, GIMAP6, GLI2, GLI3, GLIPR1, GPC6, GPR39, GPRIN3, GRB10, GTF2F2, GTF2I, HACD4, HIPK2, HIVEP3, HLF, HOXA3, HOXA4, HOXA5, HOXB3, HSPA12A, HTT, ICE1, IKZF1, ITGA6, JAG1, KANK1, KATNIP, KCNAB1, KIAA1549, KIAA1549L, KIF13B, KIF23, KLB, LAMC2, LCMT1, LITAF, LRCH1, MAB21L1, MAL2, MAML2, MARK3, MBNL2, MCPH1, MEIS1, MLH3, MORF4L1, MRPS9, MTMR12, MYB, MYO10, NALF1, NBEA, NEDD4L, NEK6, NFIB, NFYC, NIBAN1, NRG1, OCLN, OSBPL3, PARD6B, PASK, PCED1B, PCNX2, PDE4B, PDSS2, PHLPP1, PLCL2, PLD1, PLEKHM1, PPARA, PPARGC1A, PPARGC1B, PPFIBP1, PPFIBP2, PPP3CA, PROSER2, PTGER4, PTPN1, PUM3, PXT1, RABGAP1, RAD51B, RALGAPA2, RARB, RBM47, RERE, RGS7, RHCE, RIPOR2, RNASET2, RNF43, RPS6KA2, RPS6KA5, RREB1, SEC14L1, SERPINB2, SETBP1, SETD7, SGMS1, SGPL1, SH3BP4, SIM1, SLC1A2, SLC22A16, SLC28A3, SLC38A4, SLC71A1, SNCAIP, SNX30, SORCS2, SPATS2L, SPG7, SPINK1, SSH1, SSR3, STARD13, STX8, TBC1D1, TEN1, TENM3, TENT5C, THAP10, TIMM29, TMEM131L, TOB1, TRAK1, TRAP1, TRAPPC9, TRERF1, TSHZ2, UBE2G1, UBE3C, UNC79, USH2A, USP10, USP36, VAMP4, VRK2, WDFY2, WDR5, WIPF1, WWC1, WWC2, XBP1, YIPF2, YY1, ZNF282
